Gene lists read by software from the paper's tables and supplementary files (Rummagene). Names were converted to human gene symbols, whatever the organism studied; row order is not kept.

Genes (13): SMS, CTH, COX17, LSM14B, USP26, OXCT1, HMGCS1, TK1, GCLM, TGM2, DPH5, EIF4E, PGM1
Column: mmc3.xls-Pathway_List_OB-R_vs_Ctrl_iPSCs-Proteins
Caption: in obesity, and protein ubiquitination. The complete list of regulated pathways is presented in **Table S2**  Table S2. Differentially Regulated Pathways between Ctrl and db/db MEFs

Paper: PMC7664055
